Gene lists read by software from the paper's tables and supplementary files (Rummagene). Names were converted to human gene symbols, whatever the organism studied; row order is not kept.

Genes (60): TGFBR1 ANXA4 IL17B CFD BCAP29 SERPING1 THBD IFI6 LY75 CIITA CXCL13 PLA2G4A CFH GZMK CCL2 TLR6 CFLAR TBXAS1 LCP2 LILRB1 AIF1 FMOD SIPA1 CCN4 CD276 TLR5 CD226 FOXJ1 BTG3 CSF3R LCP1 MNDA FYB1 OSM IFT52 OXTR CXCR4 SYK MMRN1 IL15 ATF5 SRGN IFI35 IL18 ITGBL1 PSMB10 MAGED1 TSPO IL33 GJB6 TREM2 SULF1 HLA-DRA TNFRSF14 CCR5 TIPARP IL7R FPR1 F3 TLR8
Column: 11060_2017_Article_2680.nxml--Gene_symbol
Caption: In order to investigate the possible connection of immune genes with IL-**1**  Selected immune related genes expressed only in IL-13Rα2 mRNA highly expressed GBM tumors (Group III)FMODCXCL13MNDAHLA-DRATLR8LY75IL15IL18CCR5CCL2ITGBL1OSMWISP1TREM2SRGNGJB6MMRN1FYBPLA2G4AIL17BTLR6TLR5AIF1FOXJ1TSPOGZMKTHBDSULF1IFI6BTG3SERPING1SYKCSF3RTGFBR1PSMB10SIPA1CIITALILRB1TNFRSF14TIPARPLCP2FPR1CFDATF5ANXA4LCP1CFHOXTRIL33CD226F3CFLARIL7RBCAP29IFI35MAGED1IFT52CD276TBXAS1CXCR4

Paper: PMC5805806
